Paper: PMC10830728
Source: Rummagene, which extracts columns of genes from supplementary tables. Genes are given as human symbols even where the study used another organism, and not in the table's order.

Column: 10495_2023_1873_MOESM2_ESM.docx-0-Gene_markers
Genes (26): CCL2, CCR7, CD163, CD19, CD68, CD79A, CD86, CD8A, CD8B, CEACAM8, CSF1R, CSF2, IL10, IRF5, ITGAM, KIR2DL1, KIR2DL3, KIR2DL4, KIR2DS4, KIR3DL1, KIR3DL2, KIR3DL3, MS4A4A, NOS2, PTGS2, VSIG4
